Gene lists read by software from the paper's tables and supplementary files (Rummagene). Names were converted to human gene symbols, whatever the organism studied; row order is not kept.

Genes (8): CAT, GAPDH, SOD2, SPP1, RUNX2, COL1A1, BGLAP, SOD1
Column: 13018_2024_Article_5398.nxml-Table_1-Gene_name

Paper: PMC11697942
